Paper: PMC11227463
Gene lists read by software from the paper's tables and supplementary files (Rummagene). Names were converted to human gene symbols, whatever the organism studied; row order is not kept.

Column: 10238_2024_1390_MOESM4_ESM.xlsx-S2-Table_S2_74_Glutamine_Metabolism_Related_Genes_GMRGs_collected_and_analyzed_in_this_study; 10238_2024_1390_MOESM4_ESM.xlsx-S3-Table_S3_The_correlation_of_74_GRMGs_and_prognosis_in_ccRCC_patients
Genes (74): PPAT, ASS1, GFPT2, SLC25A12, ATCAY, ASNS, ALDH5A1, SLC7A7, NR1H4, MECP2, ADHFE1, ALDH4A1, GLS, SLC39A8, GAD1, NOS3, GLUL, ART4, AGMAT, GLUD2, GAD2, UCP2, ASL, PRODH2, GOT1, SLC38A1, AADAT, CAD, GMPS, UROC1, ARG2, CTPS2, ASRGL1, ATP2B4, OAT, FAH, SIRT4, PYCR2, CPS1, GCLC, PYCR3, GGT1, AMDHD1, GLUD1, DDAH2, FTCD, NOS2, GLYATL1, DDAH1, LGSN, PHGDH, DAO, NOS1, OTC, ASNSD1, HAL, MTHFS, GLS2, PYCR1, FPGS, PFAS, TAT, NAGS, CLN3, GFPT1, GCLM, NIT2, ARG1, RIMKLB, ALDH18A1, GOT2, SLC7A11, RIMKLA, PRODH

Column: 10238_2024_1390_MOESM4_ESM.xlsx-S5-Table_S5_The_150_DEGs_linked_to_GMRClusters
Genes (149): PKLR, SLC10A2, MGAM, AOX1, ACSM2B, MIOX, DAO, SLPI, LRRC19, GDA, SLC22A6, HAO2, ARSF, SLC1A1, SLC16A9, GLYATL1, PIGR, TMEM82, SLC6A19, ANK3, SLC17A3, SERPINA6, DPYS, SMTNL2, ACE2, PANK1, TMEM72, UGT3A1, HMGCS2, MAPT, ALDH1L1, EHHADH, SLC7A9, TRPM3, CLDN10, G6PC1, A1CF, ACAT1, SLC2A2, ABO, SULT1C4, MYO7B, FREM2, ALPL, FBP1, FTCD, CYP4A22, TMEM171, GJB1, ALDH6A1, VIL1, ACADM, SLC6A18, PTH1R, GPD1, REN, SAA1, C1orf210, DDC, MAP7, UPB1, SYT9, CLTRN, AMDHD1, ACSM2A, FUT6, ALDOB, DMGDH, TINAG, KL, CYP4A11, ANKS4B, SLC13A1, ACMSD, SLC16A4, DHDH, SLC22A12, CLEC18B, APOM, SLC3A1, GSTA1, PHYHIPL, SLC22A24, SPON1, ACAD11, ACAA2, MYL3, GHR, AZGP1, FLRT3, SLC47A1, KHK, NAPSA, AGXT2, PCK1, SLC5A1, NAT8, CA4, EPHX2, BBOX1, GIPC2, CHDH, KCNJ15, AGMAT, RNF152, CRYM, KRT19, MME, SLC23A3, OGDHL, TMEM174, PRODH2, MSRA, WDR72, SLC17A1, LRP2, ANXA13, PLG, SLC22A2, PDZK1, AQP7, SLC22A11, PAIP2B, HRH2, AKR7A3, CLCN5, CMBL, FMO1, SLC4A4, SLC27A2, BHMT, FCAMR, ALDH4A1, AMN, TRPV4, BKGD, NPR3, ALDH8A1, GATM, SLC5A12, MMP9, SLC5A8, GLYAT, PBLD, CUBN, SLC16A12, PDZRN3, SLC5A10, SLC6A13

Column: 10238_2024_1390_MOESM4_ESM.xlsx-S7-Table_S7_130_prognostically_relevant_genes_from_DEGs_selected_through_uniCox
Genes (129): CLCN5, PHYHIPL, NPR3, A1CF, SLC23A3, SYT9, SLC7A9, CYP4A22, FLRT3, AMN, SLC1A1, CA4, ALDH6A1, ACSM2A, AOX1, MYO7B, ALDH1L1, SLC16A4, MGAM, HMGCS2, MSRA, CYP4A11, TMEM171, SLC22A2, UPB1, NAPSA, BKGD, PANK1, PBLD, SLC2A2, GLYAT, AMDHD1, TMEM72, SLC6A13, ACADM, FTCD, SLC22A6, SULT1C4, LRP2, GLYATL1, HAO2, SLC22A11, SLC5A12, SLPI, SLC6A18, SLC17A3, ANK3, MAP7, PAIP2B, VIL1, SAA1, CLDN10, ALDH8A1, SLC5A10, CUBN, TRPV4, SLC5A8, SMTNL2, PDZRN3, SLC22A24, ALDOB, GATM, AKR7A3, AGMAT, GDA, ACSM2B, OGDHL, FREM2, FUT6, SLC47A1, CHDH, KHK, NAT8, HRH2, G6PC1, SLC16A9, SLC16A12, CMBL, GHR, ACAT1, GJB1, BBOX1, PLG, TMEM174, TRPM3, SLC13A1, LRRC19, FBP1, APOM, ACMSD, MAPT, SLC17A1, ARSF, EPHX2, KCNJ15, PKLR, WDR72, PTH1R, SLC6A19, ANKS4B, DHDH, SLC4A4, SLC5A1, FMO1, CRYM, EHHADH, SLC27A2, PCK1, ACAD11, TMEM82, RNF152, MYL3, PDZK1, SLC22A12, GIPC2, C1orf210, DDC, CLTRN, BHMT, SLC10A2, CLEC18B, DMGDH, ACE2, AGXT2, MIOX, KL, TINAG, SLC3A1, ACAA2
